Paper: PMC11373261
Gene lists read by software from the paper's tables and supplementary files (Rummagene). Names were converted to human gene symbols, whatever the organism studied; row order is not kept.

Column: 13287_2024_3805_MOESM1_ESM.xlsx-Foglio1-Common_proteins_associated_with_Nup153_in_NSCs
Genes (648): ATIC, RAB10, CAVIN1, NDUFV1, LETM1, MFGE8, PNN, PRDX5, COPB1, RPL23A, NCOR2, PCNA, GNAI2, PPM1D, SDHA, MRPL48, YWHAE, CUL1, PRKD3, TUFM, DLST, C1QTNF12, UBQLN1, PRDX1, PLEC, PHB1, DPF2, SMARCA4, RAB6A, PCOLCE, DDX3X, HNRNPF, YWHAG, RHBDF1, SLC25A18, PHB2, RAB1B, HSPA4, PCBP2, NDUFA10, RPLP1, TUBB, PSMA6, DLAT, MRPL50, RPL28, HADH, ABCD3, HSP90AB1, PSMD12, RPL35, HNRNPK, LMNB1, MRPL38, SULF2, EMC1, RRP7A, TUBB3, SAMM50, NUP153, RAB1A, PTMA, NSUN5, HADHA, C3, MEST, PPM1G, TNC, ITGAM, PSMC6, MYH10, CKAP2, TIMM50, CCDC8, NPM1, VANGL2, CDC5L, MT-CO2, DDX28, RPL11, NT5DC1, EIF5B, CRYZ, FABP4, NEDD4, CPNE1, HSP90B1, MYBBP1A, PTGR1, RAI14, UBB, NSDHL, RBM3, MYL12B, LONP1, FARSB, DYNC1H1, MRPL4, SDHB, IMP3, RAB5C, SERPINH1, FBL, TUBA1C, SMARCA5, FMNL2, AAAS, USP7, CAPN2, MYH9, ILF2, H1-2, SERPINE2, SLX9, H2AC20, HINT1, TUBB2A, PSAT1, RPL21, H2AZ1, HNRNPL, RPS3, EEF2, RPL7L1, MIF, ATP5PO, RPN2, DCAF13, PMPCB, NOP14, HNRNPH1, CCT3, RAB14, ISOC1, MRPS15, MAGED2, RBBP4, UBA1, SPICE1, OXR1, PRPF19, PPIB, AIFM1, ARF3, ACADSB, CFL1, AHNAK, RPLP0, H3C6, RPS12, TPR, SDAD1, YBX1, LGALS7, ARPC3, HSD17B10, FADS2, NDUFS7, GSR, ACTB, FASN, SEPTIN9, LPCAT1, HSP90AA1, MYO6, NDUFB4, PES1, EIF3H, ATAD3A, KTN1, NOL9, TOMM20, RBMXL1, RALB, ARF4, NOP9, SUGP2, NUP35, MCM2, SFXN1, VARS1, S100A4, DHX9, ATP5PD, IMMT, ATP2A2, TPP1, PRPF3, RPS19, HSPD1, EIF3L, RPL18A, NAP1L1, CNP, GNL2, FLNB, ACAT1, DDX5, TOMM22, POLDIP3, DDB1, RPS11, SLC25A11, RPS4X, ANP32E, RPL13, KPNB1, MRPL22, PISD, NDUFS3, RBM39, COPE, DARS1, ALDH18A1, GTPBP4, NGDN, RAB35, RPN1, PRPF31, STT3A, SF3A3, CSDE1, GATAD2A, SRP68, VDAC2, HK2, RPL23, HYOU1, VCP, ATP1A2, EIF4A3, HADHB, MRPS34, TRIM28, MRPS27, DHCR7, ARL8A, TPM4, AGPS, SCO2, HP, PCCB, CNDP2, RAC1, TKT, IDH2, ACTR2, EPRS1, NDUFS8, DLGAP5, WDR12, RDH11, AGK, DDX18, CHMP2A, HSPA8, ADPGK, LETMD1, NPEPPS, XPO1, KRR1, THBS1, LMNA, RPS2, COLGALT1, TMPO, HNRNPM, MACROH2A2, RPL27A, RPS29, MARCKS, LAS1L, MYL6, RPL30, MYO1E, MPHOSPH10, LDHA, CDC73, ATOX1, RPSA, CAP1, HDAC2, ERH, VDAC3, PPIA, MTHFD1L, PRPF40A, ACTC1, RPL38, STOML2, RPL24, GANAB, RPL4, APRT, NDUFA7, EIF3C, GNB1, RBFA, MYO1C, NDUFA12, MBD3, RPL37A, RHOC, LCP1, ACADL, GAPDH, ELOA, MPC2, RPL18, RPL13A, PYCR2, EFTUD2, NOP58, KRT78, HSPA9, LGALS1, RPL31, RPS17, ATP5F1D, H2AC25, PPP1CA, GPD2, ETF1, LSG1, UQCRC1, RPL9, GSN, ATP5F1A, OGDH, TLN1, UTP14A, RBBP7, HNRNPU, SLC3A2, RPL22, CALU, UGGT1, PSMC3, TJP1, PSMB4, MTCH2, NUP133, RPL29, EPB41L5, LLGL1, SENP3, ATP5F1B, MRPL3, PGK1, ANP32B, MTHFD1, FSCN1, ATP1A1, CAD, RCN2, XYLT1, SLC25A5, BZW1, MYO18A, LRRC59, RPS25, DDX47, CBX3, NDRG1, ATP6V1B2, TPP2, UBE2V1, FXR1, PRDX2, NDUFAF4, TPM1, H2AJ, RPS10, NOM1, NOL7, TECR, ACTG1, MRPS26, RPL32, SNRPF, PKM, GNA13, RPS18, RPS13, HNRNPR, NDUFC2, TMSB10, ERLIN2, TSN, HSPG2, DLD, CCT5, TOP1, PHGDH, SLC25A4, FTSJ3, RPS24, MRPL16, CDKN2C, XRCC5, NES, CCT2, CNN3, TUBB4B, ANXA1, TUBA1A, HNRNPA2B1, ALDH1L1, RSL1D1, TSPO, RPL14, EIF5A, RPL12, H2AZ2, HP1BP3, PAICS, RACK1, RPL27, CDCA8, IMP4, ATP6V1D, RAB8B, NCKAP1, PRKD1, PGS1, DDX21, SEC61A1, PREP, RPL7A, TCP1, SLC1A3, LRP1, NOL6, MYH4, RPL17, PDIA4, DDX27, RPS16, NOP56, RRP12, AP2B1, TMED10, MRPL37, HTRA1, NONO, NSUN2, CIRBP, ATP5F1E, TUBB2B, SLC25A12, MYL12A, CKB, ANXA5, DNAJC19, ANXA2, DDX41, SLC25A1, LDHB, ALDOA, RPL19, CYTH3, DDOST, PSMD2, ALB, ATP6V1C1, GNG5, PTCD3, GCAT, ATL3, RPL5, PDCD6IP, MRPL46, XPNPEP1, PSMA5, PDIA6, RPL34, RPS20, MATR3, NDUFA5, CCT6A, COL12A1, SLC25A3, MTA1, POLR2C, YWHAB, EIF2S2, HNRNPUL2, RAP1A, RPL15, HK1, AATF, TGFBI, RPL26, MAOA, MRPS30, RPS15, VIM, RPS26, HSPA5, ARF5, RPL7, RPL10A, VDAC1, ENO1, SNRPD3, CPNE3, NOC3L, AP2A1, SNRPE, ANP32A, NDUFAF3, POLR2B, VWA5A, PCBP1, PGLS, FAR1, UGDH, RAN, RPL8, SND1, GOT2, PAK2, HNRNPH2, NDUFA13, CNOT1, FUBP3, XRN2, NDUFS2, KIF5B, MYO5A, AHCYL2, EEF1A1, ACAD9, RALA, NDUFA9, PYGB, GTF2I, CHST7, IPO7, TAMM41, H1-4, REXO4, PDIA3, CCT7, ACTN4, LYPLA1, PSMD3, BOP1, ECH1, RPL22L1, PTBP1, WDR43, GNB2, HSD17B12, U2AF2, PDHA1, RPS5, MYOF, IARS1, EIF4A1, SF3B3, USP5, NDUFB6, PSMB6, SEC31A, MAT2A, MCM3, STT3B, ARL8B, PRPF8, ACOT7, CLTC, MRPS7, S100A11, MRPS14, S100A6, GC, RWDD1, SF3A1, TPI1, LGALS3, CCT8, GFAP, AP2M1, PUS1, LSM8, PLS3, YWHAZ, MYO1B, PGAM5, NEFM, RPL3, CTTN, FLII, ATP5MF, FAM120A, COPA, FLNA, PFN1, IK, TRAP1, ACLY, PA2G4, ASL, RPS6, PUM3, NAT10, EIF3B, THRAP3, UBA2, NUCLEOLIN, ATP5PB, MAP7D1, FGG, EML2, RPS7, RAB8A, ATP5F1C, PAM16, GSTA4, NDUFS1, HNRNPUL1, RPS9, BLVRB, DDX56, ARPC4, RCC2, CDC42, TARDBP, S100A8, COX6C, PCK2, RPL10L, EIF3D, S100A10, AARS1, MARK3, B3GALT6, UHRF1, IMPDH2, MRPS9, COXFA4, YWHAQ, OXCT1, ELAVL1, MTA2, MOGS, EEF1G

Column: 13287_2024_3805_MOESM1_ESM.xlsx-Foglio1-Specific_proteins_associated_with_Nup153_in_WT-NSCs
Genes (153): RHBDF1, AIFM1, GTPBP4, POLR2C, MAP7D1, STT3A, PHB2, SFXN1, SRP68, XRCC5, SUGP2, SENP3, DIPK2A, FAR1, MYO1C, LYAR, NOL7, ACTN4, MAOA, EFTUD2, RPL34, RHOC, ABCD3, GATAD2A, CYTH3, AGK, SMARCA5, TMPO, DDX27, FXR1, YBX1, CDC73, RPS26, NDUFB4, CKAP2, ARPC3, SF3B3, VANGL2, AGPS, DLGAP5, MRPL46, MARCKS, SMARCA4, HNRNPUL1, STOML2, MARK3, UGDH, RPS11, RRP12, TECR, DES, ARL8B, MRPL48, MBD3, U2AF2, RPL15, TMSB10, RHOA, RIOX1, RBMXL1, GCAT, SULF2, SDHB, CCDC8, GSTA4, SNRPE, PSMC6, SDAD1, RPL10A, WDR13, PRKD1, MFGE8, MCM3, MYO6, PPM1D, CDCA8, TPM4, PPP1R12A, CAVIN1, UGGT1, DDX28, NOL9, SLC25A18, NCKAP1, PLS3, IK, MRPS27, RPS16, PPM1G, TJP1, OXR1, AAAS, LSG1, UHRF1, COX6C, MPHOSPH10, RBM3, MTCH2, ATP5MF, MTA2, TOMM22, IMMT, RPL10L, NAT10, SPICE1, PCCB, NOP9, ILF2, MYO18A, NEFM, MAP7, PISD, NCOR1, ARF4, NT5DC1, HTRA1, NOC3L, CIRBP, MRPS9, RUVBL1, SLC1A3, DPF2, ATOX1, NUP153, CNP, YWHAG, RPL31, SLX9, PPP1CA, WDR12, HSD17B12, FMNL2, NDUFA10, AHCYL2, KTN1, NOM1, POLDIP3, DDX56, MTHFD1L, MTA1, MRPL37, SERPINE2, REXO4, ALDH1A3, NOL6, PRKD3, HADHB, LAS1L, PRPF3, VANGL1, SERPINH1, EPB41L5, FAM120A

Column: 13287_2024_3805_MOESM1_ESM.xlsx-Foglio1-Specific_proteins_associated_with_Nup153_in_AD-NSCs
Genes (152): NUP153, LRRC59, NARS1, GLDC, RPL36, NRDC, VCP, TOMM70, GNA11, DHRS1, GLUD1, VWA5A, SNRPA, EIF2S1, CCT4, PKP1, AHCY, HNRNPAB, FARSA, CLIC1, SND1, ACTR3, PLAT, RAB11B, EEF1D, H1-0, FLNB, PSMC1, ATP5MG, CYFIP1, PABPC1, GTF2I, IDH2, RPL6, PGK1, EZR, NAT10, NDUFA8, RPL13, YWHAG, VDAC1, PBXIP1, SFPQ, DYNC1H1, DPYSL3, SLC25A25, USP5, RRS1, SELENBP1, AARS1, MCM5, DPYSL2, TMED10, SNRPE, DNM2, TOP2A, RTN3, MCM2, EIF3I, MTHFD1, HNRNPC, RPL35A, AP2A2, CDC42EP1, NUP107, RUVBL1, RAB23, HSP90AA1, MTARC2, CSDE1, H2AC20, GOT2, PFKP, RPS4X, RAB1A, RAB5B, PPIA, PDHB, NDUFS8, EEF1B2, PSMC4, HIP1, DSG4, OSBPL3, LAMC1, NDUFS3, ALDH18A1, HSPA1B, NDUFA13, HNRNPD, RPL18, GADD45GIP1, H2AZ1, MACROH2A2, H1-5, PSMD11, IARS1, IPO4, TSLIG3A, EIF3A, EPRS1, IMMT, NIPSNAP2, ARPC4, OSBPL6, ERMP1, CKB, PFKL, AGPAT1, RAB2A, CORO1C, NCAM1, COX5A, CAMK2B, NNT, MDH2, LGALS1, CDC42, NDUFA7, RPN2, PSMC2, HSD17B12, PRDX6, ATP5MF, OGFR, CTNNB1, H1-3, PCDHGC3, NONO, FARP1, PPP2R1A, PSMC3, LETMD1, SYNCRIP, SEPTIN11, XAB2, WDR3, LAP3, RSL1D1, TPT1, ATP6V1A, SFN, CAPZA2, BYSL, MRPS33, HNRNPA0, CHCHD3, P4HB, HNRNPA2B1, RARS1, PPP2CB, NDUFS1
